Paper: PMC10806268 (part 25 of 167)
Source: Rummagene, which extracts columns of genes from supplementary tables. Genes are given as human symbols even where the study used another organism, and not in the table's order.

Column: mmc5.xlsx-h_all_v2022_1_Hs_symbols-Unnamed_87
Genes (2048): A1CF, AARS1, ABCA1, ABCA3, ABCA4, ABCB11, ABCB6, ABCB7, ABCC8, ABCD1, ABCD2, ABCG1, ABI1, ABL1, ABLIM3, ACADM, ACKR3, ACLY, ACOT1, ACOT2, ACOX1, ACOX2, ACSL3, ACTC1, ACTN1, ACTN2, ACTR3, ACVR2A, ADAM28, ADAM30, ADAM33, ADAMTS13, ADAMTS4, ADAMTS8, ADAMTS9, ADCY1, ADCY3, ADCY6, ADCY8, ADCY9, ADCYAP1R1, ADGRE2, ADH1A, ADH7, ADIPOQ, ADM2, ADPGK, ADRA1B, ADRA2A, ADRB2, ADSS2, ADTRP, AFG2A, AGAP3, AGMO, AGO4, AGPAT3, AGT, AGTPBP1, AGTR2, AHCTF1, AHCYL1, AHR, AHSG, AIFM1, AJUBA, AK1, AK4, AKAP6, AKAP8, AKAP9, AKR1B10, AKR1C3, AKT1, AKT2, ALDH3A1, ALDH8A1, ALDOA, ALOX15, ALOX15B, ALOX5AP, AMER2, AMHR2, AMIGO2, AMOT, ANAPC11, ANAPC13, ANG, ANK2, ANK3, ANKMY1, ANKRD31, ANKRD42, ANO1, ANPEP, ANXA1, AOX1, AP1G1, AP1M1, AP1M2, AP1S1, AP2B1, AP2M1, AP3B1, APBA1, APBA2, APBB2, APC, APLN, APLP1, APOA1, APOA2, APOBEC1, APOBEC3A, APOC3, APOD, APOE, APP, APPL2, AQP2, AQR, ARAP1, ARF3, ARF4, ARF6, ARFGEF1, ARG1, ARHGAP24, ARHGAP30, ARHGAP35, ARHGAP4, ARHGAP40, ARHGAP44, ARHGEF2, ARHGEF37, ARHGEF5, ARID4B, ARID5B, ARL13B, ARL6IP1, ARL6IP5, ARRB1, ASPM, ASRGL1, ASS1, ASXL1, ATF2, ATF4, ATF7IP, ATG101, ATG12, ATG9A, ATL3, ATM, ATP13A2, ATP1A3, ATP1A4, ATP2A1, ATP2A2, ATP2B1, ATP2B4, ATP2C1, ATP5F1B, ATP5PF, ATP6AP1, ATP6V1B1, ATP6V1C2, ATP6V1D, ATP7A, AUH, AVIL, AVPR2, AXIN2, AXL, B2M, B3GALT6, B3GLCT, B3GNT2, B3GNT8, B4GALT3, B4GALT5, BAIAP2, BAIAP2L1, BAP1, BARD1, BAX, BAZ1B, BBC3, BBS12, BCCIP, BCL10, BCL11A, BCL2, BCL3, BCL6, BCL7B, BCL7C, BCR, BCS1L, BDKRB2, BECN2, BGLAP, BICDL2, BICRAL, BID, BIRC3, BIRC5, BLM, BLNK, BMI1, BMP2, BMP5, BMP6, BMPR1B, BMPR2, BNIP3, BOD1L2, BOK, BRAF, BRD4, BRD7, BRS3, BTK, BUB1B, C12orf57, C14orf39, C2, C4B, CAB39, CACNB4, CACNG4, CACNG6, CACNG7, CADM1, CALB1, CALM1, CALM3, CALR, CALR3, CALY, CAMK2D, CAMK4, CAMKK2, CAMP, CAMSAP2, CAMSAP3, CAPN2, CASP3, CASP7, CASP8, CASP9, CAT, CAV1, CAV3, CBLB, CBLC, CBS, CBX8, CCDC125, CCDC154, CCDC3, CCHCR1, CCL11, CCL13, CCL14, CCL19, CCL20, CCL21, CCL26, CCL4, CCL8, CCN2, CCN3, CCNB1, CCND1, CCNYL1, CCR3, CCR7, CCR9, CCS, CD1E, CD226, CD274, CD2AP, CD36, CD40LG, CD55, CD74, CD86, CD9, CDC25B, CDC34, CDCA3, CDCA5, CDK1, CDK13, CDK16, CDK5R1, CDKN1B, CDKN2D, CDON, CDY1, CDY2B, CELSR2, CEMIP, CENPT, CEP120, CEP250, CEP43, CES1, CFAP210, CFC1, CFTR, CGA, CGB3, CGNL1, CHCHD4, CHCHD7, CHD2, CHD7, CHDH, CHEK1, CHEK2, CHMP2B, CHMP4A, CHMP4B, CHODL, CHP1, CHRNA4, CHRNA7, CHRNA9, CHRND, CHST11, CHTF18, CHUK, CIB1, CIDEA, CKAP5, CLC, CLCA1, CLCN5, CLDN19, CLDN25, CLDN7, CLEC4D, CLK2, CLMP, CLN3, CLTA, CLU, CMTM6, CNGA3, CNN1, CNOT1, CNOT3, CNOT7, CNR1, CNTF, COL11A1, COL11A2, COL1A1, COL4A5, COL8A1, COL9A3, COMMD1, COMT, COTL1, COX19, COX4I1, COX5B, CPEB3, CPOX, CPT2, CRB2, CRBN, CREB1, CREBZF, CRH, CRHBP, CRIM1, CRIP2, CRLF1, CROCC, CRTC1, CRYAB, CSF1R, CSF3R, CSGALNACT1, CSK, CSPG4, CST1, CTDNEP1, CTNNA1, CTNNA2, CTNNB1, CTNND2, CTSD, CTSG, CTSK, CTSS, CTTN, CX3CL1, CX3CR1, CXCL3, CXCL6, CXCL8, CXCR1, CXCR2, CXCR3, CXXC5, CYBRD1, CYGB, CYP11A1, CYP11B2, CYP1A1, CYP26C1, CYP2C9, CYP2J2, CYP3A4, CYP3A43, CYP4A22, CYP4F11, CYP4F8, CYTH2, DAB2IP, DAGLA, DAP, DAPK1, DAPK3, DBF4, DBN1, DCP1A, DCP1B, DDB1, DDI2, DDIT3, DDIT4, DDOST, DDX1, DDX20, DDX21, DDX5, DECR1, DEFB106A, DEFB106B, DEFB136, DENND6B, DERL2, DGAT2, DHFR, DHX29, DISP1, DKC1, DKK1, DKK4, DLG1, DLG3, DLG4, DLL1, DMTN, DNAAF1, DNAJB11, DNMT1, DOC2B, DOCK9, DOT1L, DPF1, DPM1, DPP10, DPYSL2, DRD1, DRD2, DRD3, DRD4, DRP2, DSC3, DSG1, DSP, DTNBP1, DUOX1, DUSP1, DUSP3, DUSP6, DUX4, DYNC1H1, DYNC2I1, DYRK3, DYSF, E2F3, ECM2, EDNRB, EEF1A1, EEF1AKMT2, EFCAB3, EFHB, EFNA1, EFNB2, EFNB3, EGFR, EGR1, EGR2, EGR3, EID1, EIF4E, EIF4G1, EIF5A, ELANE, ELK1, ELL, ELOVL3, ELOVL6, EME1, EMILIN1, EMILIN2, EMP2, ENO4, ENPP1, ENPP2, ENPP6, ENTPD4, ENTPD6, ENTR1, EP300, EPAS1, EPB41L1, EPB41L5, EPC1, EPHA2, EPHA3, EPHA4, EPHA7, EPHB3, EPM2A, EPO, EPS8L3, ERBB2, ERBB4, ERCC1, ERCC2, ERCC4, ERFE, ERMP1, ESR1, ETFDH, ETV1, EVI2B, EXO1, EXOC5, EXT1, F10, F11, F12, F2R, F2RL1, F8, FABP4, FADS3, FAF2, FAM20C, FAM3A, FANCD2, FAT1, FBN1, FBXL3, FBXO22, FBXO5, FBXW7, FCER1G, FCGR1A, FCGR2B, FCN1, FCRL3, FDXACB1, FER, FERD3L, FEZ2, FFAR1, FFAR2, FFAR4, FGA, FGF1, FGF19, FGF2, FGF7, FGF9, FGFR1, FGFR2, FGR, FIGNL1, FKBP1B, FLCN, FLNA, FLOT2, FMN1, FMO5, FMR1, FOLR1, FOS, FOSL1, FOXA2, FOXC2, FOXD3, FOXE1, FOXF1, FOXJ1, FOXN3, FOXO4, FOXP1, FPR1, FRAT2, FREM3, FSCN1, FSHB, FSHR, FTH1, FTMT, FUT7, FXN, FXYD2, FXYD4, FXYD6, FZD10, FZD5, FZD8, G3BP2, GAB2, GABBR2, GABRA1, GABRA3, GABRE, GABRR2, GAD2, GADD45G, GADD45GIP1, GALNT1, GALNT2, GAPDH, GAS6, GATA3, GATA4, GATA6, GBA1, GBP5, GBX1, GCGR, GDA, GDAP1, GFI1, GFM1, GGA2, GGA3, GGT6, GIGYF2, GIPC1, GIPR, GJA1, GLB1, GLP2R, GLRX2, GLTP, GLTPD2, GMCL1, GMEB1, GNAI3, GNAQ, GNAZ, GNGT1, GNL1, GNPDA1, GOPC, GP9, GPATCH3, GPCPD1, GPD1L, GPER1, GPHA2, GPI, GPLD1, GPM6A, GPNMB, GPR137B, GPR18, GPR27, GPR35, GPR55, GPR83, GRAP, GRB14, GREM1, GREM2, GRHL3, GRIN1, GRIN3A, GRIP1, GRK2, GRK3, GRPR, GSK3B, GSS, GSTA1, GSTA2, GSTM2, GSTP1, GTF2A1, GTF2H5, GTF3C4, GTPBP3, GUCY1B1, GUCY2D, H1-1, H1-7, H2AB1, H2AC18, H2AC20, H2AC25, H2AC4, H2AC8, H2BC1, H2BC10, H2BC11, H2BC12, H2BC12L, H2BC15, H2BC6, H2BC8, H2BC9, H3-3B, H3-7, H3C1, H3C10, H3C14, H3C6, H3C8, H4C1, H4C13, H4C2, H4C5, H4C6, H4C7, HACD3, HAL, HAMP, HAO1, HAS1, HAT1, HAUS2, HAUS6, HAVCR2, HBE1, HBEGF, HCK, HCRT, HDAC11, HDAC3, HDAC7, HDGF, HEG1, HERPUD1, HEXB, HEXIM1, HEY2, HFE, HFM1, HGFAC, HHAT, HIF1A, HIP1, HIRA, HJV, HLA-C, HLA-DQA2, HLA-DQB1, HLA-DQB2, HLA-DRB1, HLA-F, HMBOX1, HMCES, HMGA1, HMGB1, HMGB2, HMGB3, HMOX1, HNRNPU, HORMAD2, HOXA13, HOXA5, HOXC11, HOXC13, HOXD9, HPCA, HPGD, HPRT1, HRAS, HRG, HRURF, HS3ST4, HSBP1, HSD11B2, HSD17B10, HSP90AB1, HSPA1B, HSPA6, HSPA9, HSPB2, HSPG2, HSPH1, HTR1E, HTR2B, HTR2C, HTR7, HTRA2, HYAL2, HYCC2, IBSP, ICAM3, ID2, ID4, IFI16, IFIH1, IFNA1, IFNA10, IFNA14, IFNAR1, IFNB1, IFNG, IFNGR2, IFNL1, IFRD1, IFT27, IFT43, IFT52, IFT57, IFT81, IGBP1, IGF1, IGF1R, IGFBP1, IGFBP7, IGLL1, IGSF5, IKBKG, IL10RB, IL12A, IL13, IL17A, IL17RB, IL17RC, IL1A, IL1B, IL2, IL23A, IL27, IL3RA, IL4, IL4I1, IL4R, IL5, IL6R, ILK, ING2, ING4, INHBA, INHBC, INO80, INO80D, INO80E, INPP5D, INS, INSR, INSRR, IP6K2, IRAG2, IRAK1, IRAK3, IRS1, IRS2, ITGA1, ITGA2, ITGA3, ITGB1, ITGB1BP1, ITGB3, ITGB4, ITGBL1, ITIH2, ITK, ITLN2, ITPR3, ITSN1, IZUMO1, JAK2, JAK3, JAML, JPH1, JPH4, JSRP1, JTB, JUN, JUP, KANK1, KANSL1, KAT2B, KAT5, KAT6A, KCNA7, KCNAB1, KCNB1, KCNC1, KCNC3, KCND2, KCND3, KCNE1, KCNG4, KCNH1, KCNH5, KCNJ10, KCNJ14, KCNJ4, KCNMB1, KCNMB4, KCNN1, KCNS2, KCNS3, KDM1A, KDM4C, KDM5B, KDR, KHSRP, KIAA0753, KIF1B, KIF20B, KIF26A, KIF3B, KIF5A, KIF7, KIFAP3, KIR3DL1, KISS1R, KIT, KL, KLF10, KLF16, KLHDC1, KLHL22, KLHL25, KLRC2, KNL1, KPNA1, KRAS, KRT10, KRT18, KRT38, KRT74, KRT79, KRTAP10-10, KRTAP13-2, KRTAP19-6, KRTAP9-3, KRTCAP2, KSR1, KYAT3, LACRT, LAMA5, LAMB3, LAMC1, LAPTM5, LARP4, LAT, LATS1, LAX1, LCE1B, LCE3B, LCE7A, LCK, LCMT1, LCN8, LCP1, LDHB, LDHC, LEFTY1, LEP, LEPROT, LGALS7B, LHFPL5, LHX3, LIF, LILRA2, LIMCH1, LIMK2, LIMS1, LIPC, LIPF, LIPG, LMAN2, LMBR1L, LMTK2, LNPEP, LONP1, LPGAT1, LPIN3, LPL, LRP1, LRP2, LRP8, LRRC15, LRRC46, LRRC47, LRRC4B, LRRC4C, LRRC8A, LRRC8C, LRRK1, LRRK2, LRRTM3, LSG1, LSM14B, LSR, LY6G6C, LYN, LYPD1, LYZ, LZTS1, LZTS3, M1AP, MACF1, MAD2L1, MAFB, MAFF, MAG, MAGEA2, MAGOHB, MAK, MALRD1, MALT1, MAML3, MANEA, MAP1B, MAP2, MAP2K1, MAP2K2, MAP2K4, MAP3K7, MAPK1, MAPK14, MAPK3, MAPK4, MAPK7, MAPK8IP2, MAPRE2, MARCHF3, MAST3, MATN1, MAVS, MAX, MB, MBLAC2, MBOAT7, MC3R, MCAM, MCU, MDK, MDM2, ME2, MECP2, MED12, MED22, MED23, MED24, MED25, MED8, MEF2A, MEF2C, MEFV, MEIS2, MEPCE, MEPE, MESP1, MET, METTL15, METTL3, METTL5, METTL6, MFAP4, MFGE8, MFSD2A, MICAL1, MICAL2, MID1, MID2, MIF, MITD1, MLPH, MMD2, MMP14, MMP2, MMP21, MMP3, MORF4L1, MPHOSPH8, MPP7, MPPE1, MRAS, MRGPRX4, MRPL19, MRPL3, MRPS10, MRPS14, MS4A2, MSN, MSTN, MT-ND4L, MT1A, MT1HL1, MT3, MTA1, MTARC2, MTERF1, MTNR1A, MTNR1B, MTOR, MUC1, MUC17, MYBBP1A, MYBL1, MYBPC3, MYC, MYF6, MYH3, MYH7, MYH9, MYL12B, MYL5, MYO16, MYO1B, MYO1D, MYO1G, MYO3B, MYO5C, MYO6, MYO7B, MYOM3, MZT1, N4BP1, NAA40, NABP2, NACC2, NANOG, NAT9, NBEA, NBEAL2, NCAPD3, NCAPH2, NCF1, NCOA4, NCOA6, NCOR2, NDE1, NDFIP2, NDST1, NDST2, NDUFA13, NDUFA3, NDUFA7, NDUFAF1, NDUFB11, NDUFB2, NDUFB3, NDUFB6, NDUFC1, NDUFS4, NDUFS8, NECTIN1, NECTIN2, NEDD4L, NEFH, NEFL, NEK3, NES, NEU2, NEU4, NF1, NFAT5, NFATC1, NFATC2, NFE2L2, NFKBIB, NFYA, NHERF1, NHLH2, NHLRC4, NHS, NIPBL, NKAIN1, NKAIN4, NKG7, NKIRAS1, NKX2-3, NKX2-5, NKX3-2, NLGN3, NLRC5, NME9, NOB1, NOC2L, NOD1, NOD2, NODAL, NOLC1, NOS1, NOS3, NOTCH1, NOTCH2, NOTCH4, NOX1, NPEPL1, NPHP3, NPHP4, NPHS1, NPLOC4, NPM1, NPPA, NPR2, NPR3, NPTX2, NPY, NR2E1, NR4A1, NR5A1, NRAS, NREP, NRG1, NRROS, NSD1, NSG1, NT5C, NTHL1, NTNG1, NTRK2, NTRK3, NTSR1, NUCLEOLIN, NUDT10, NUDT3, NUDT8, NUP155, NUP205, NUP42, NUPR1, OBSL1, OCRL, ONECUT1, OPRD1, OPRK1, OR10H4, OR1Q1, OR2A25, OR2F2, OR4C15, OR5A2, OR7D4, OR8K5, OR8U1, ORAI1, ORC5, OS9, OSBP, OSBPL8, OTOL1, OTUB2, OTUD5, OVCH1, OXSR1, OXT, P2RX1, P2RX4, P2RX7, P2RY4, P2RY6, P3H4, PACC1, PACSIN2, PAFAH1B1, PAICS, PAIP1, PAK6, PANX1, PARD3, PARK7, PARP15, PARP9, PATL2, PAWR, PAX5, PAX6, PAX8, PBK, PC, PCCA, PCDHB15, PCDHGB2, PCGF2, PCSK1N, PCSK9, PDCD4, PDE12, PDE4A, PDE4D, PDE4DIP, PDE5A, PDE6A, PDE6G, PDGFD, PDGFRA, PDIA3, PDK2, PDK3, PDLIM5, PDX1, PECAM1, PEF1, PERM1, PEX13, PFDN5, PFN1, PGK1, PGLYRP2, PGLYRP3, PGR, PHF13, PHF5A, PHGDH, PICALM, PID1, PIGV, PIGY, PIK3C3, PIK3CB, PIK3CG, PIK3R1, PIK3R2, PIK3R4, PIK3R6, PIP4K2C, PIP5K1C, PIRT, PIWIL2, PKD2, PKD2L2, PKIG, PKM, PKP3, PLA2G10, PLA2G3, PLA2G4D, PLA2G6, PLAT, PLCB3, PLCD1, PLCD4, PLCE1, PLCG1, PLCG2, PLCH1, PLCL1, PLCL2, PLD6, PLEC, PLEKHA3, PLEKHA7, PLEKHM1, PLK3, PLK4, PLN, PLOD1, PLS1, PLXDC1, PLXND1, PMEPA1, PNLDC1, PNP, PNPLA2, PNPLA3, POFUT1, POLB, POLD4, POLL, POLN, POLR1A, POLR2E, POLR3F, POLR3K, POM121, POP1, POP7, POU3F3, POU4F2, PPARA, PPARG, PPARGC1A, PPEF2, PPIA, PPM1A, PPP1CA, PPP1CB, PPP1R10, PPP1R3C, PPP1R3D, PPP1R42, PPP1R9B, PPP2CA, PPP3CA, PPP4R3C, PPWD1, PRCD, PRDM12, PRDX2, PREX1, PRKACA, PRKACB, PRKACG, PRKAG1, PRKAG2, PRKAR1B, PRKCA, PRKCB, PRKCD, PRKCH, PRKCI, PRKCQ, PRKCZ, PRKD2, PRKDC, PRKN, PRL, PRPF18, PRPF3, PRPF40A, PRSS1, PSEN1, PSIP1, PSMA1, PSMA7, PSMA8, PSMB11, PSMB2, PSMB3, PSMB4, PSMB8, PSMC2, PSMC5, PSMC6, PSMD12, PSMD14, PSMF1, PTAFR, PTCD3, PTEN, PTGER3, PTGER4, PTGR2, PTGS2, PTK2, PTK7, PTN, PTPN13, PTPN14, PTPN22, PTPN23, PTPN9, PTPRC, PTPRT, PTRH2, PTTG1IP, PUM2, PXDN, PYCARD, PYGO2, PYY, QSOX2, RAB11FIP5, RAB20, RAB23, RAB29, RAB3A, RAB3D, RAB3IL1, RAB7B, RAB9B, RABGEF1, RABL2A, RAC1, RAD52, RAD9A, RAD9B, RAG1, RALA, RALB, RANBP2, RANBP3, RAP1A, RAP1GAP, RAPGEF1, RAPGEF2, RAPGEF4, RASA4, RASGRP1, RASGRP4, RASSF4, RB1, RB1CC1, RBBP8, RBM15, RBM4, RBMXL3, RBP4, RBP5, RCOR3, RDH13, RDX, REL, RELA, RELB, RET, RETN, RFC4, RFC5, RGS4, RGS7BP, RHBDD2, RHEB, RHOA, RHOB, RHOG, RIF1, RILPL1, RIN2, RIOX2, RIPK1, RIPK2, RIPPLY2, RNASE2, RNASET2, RNF168, RNF207, RNF31, RNMT, ROCK1, ROPN1, RORA, RORC, RP1, RPA1, RPA4, RPGRIP1L, RPH3A, RPL10L, RPL13A, RPL18, RPL22, RPL27, RPL27A, RPL30, RPL38, RPL39, RPL6, RPL7, RPL7L1, RPLP1, RPN1, RPP30, RPS19, RPS21, RPS27A, RPS27L, RPS3, RPS6KA3, RPS7, RPSA, RRAGA, RRAGD, RRM2B, RSAD2, RSPH1, RSPH4A, RSPO3, RTEL1, RTKN, RUBCNL, RUFY3, RUVBL2, RXFP3, RYBP, S1PR4, SARM1, SASH1, SCAMP1, SCAP, SCARB1, SCFD1, SCN3B, SCNN1B, SCX, SCYL2, SDC1, SDCBP, SDCCAG8, SDHB, SDHC, SDR9C7, SEC16A, SEC16B, SEC24A, SEC24C, SEC61B, SEC61G, SELENOM, SELENOT, SEMA4A, SEMA7A, SENP2, SEPTIN1, SEPTIN10, SEPTIN6, SERPINA1, SERPIND1, SERPINF2, SETD1A, SETMAR, SFN, SFR1, SFRP1, SFRP4, SFRP5, SGCB, SGSH, SH2B2, SH3GLB1, SH3GLB2, SH3RF3, SHC1, SHH, SHLD2, SIGLEC7, SIN3A, SIPA1L1, SIRPA, SIRT2, SIRT6, SIX5, SKI, SLC10A6, SLC11A1, SLC12A1, SLC13A5, SLC16A1, SLC16A10, SLC16A8, SLC17A7, SLC17A8, SLC20A2, SLC22A13, SLC25A25, SLC25A3, SLC25A31, SLC25A32, SLC25A37, SLC25A44, SLC25A6, SLC26A2, SLC26A5, SLC26A6, SLC27A5, SLC29A1, SLC30A3, SLC30A5, SLC31A2, SLC34A1, SLC35C1, SLC35D3, SLC36A1, SLC38A6, SLC39A10, SLC39A5, SLC46A1, SLC4A1, SLC4A4, SLC5A10, SLC5A5, SLC5A7, SLC5A8, SLC66A1, SLC67A1, SLC6A11, SLC6A14, SLC6A17, SLC6A3, SLC9A1, SLC9A7, SLIT3, SLITRK1, SLU7, SLX1A, SMAD1, SMAD2, SMAD7, SMARCA2, SMARCB1, SMARCC2, SMARCD3, SMC1A, SMG1, SMPD3, SMTN, SMURF1, SMURF2, SMYD1, SMYD4, SNAI2, SNAP23, SNAP29, SNAP91, SNAPIN, SNF8, SNRNP70, SNRPB2, SNRPE, SNW1, SNX3, SNX5, SOCS2, SOCS3, SOCS4, SON, SORT1, SOS1, SOX4, SOX9, SP1, SP8, SPARC, SPATA32, SPDYE15, SPHK2, SPI1, SPINK5, SPINT3, SPOUT1, SPRED1, SPRED3, SPTBN1, SPTBN2, SPTBN5, SQSTM1, SRC, SREK1, SRF, SRFBP1, SRGAP2C, SRPRA, SRPX2, SRSF2, SRSF7, SS18L2, SSBP3, SSH3, SSX2IP, ST3GAL2, ST6GAL1, ST8SIA1, STAB1, STAR, STARD4, STAT1, STAT5A, STAT6, STC1, STC2, STING1, STK11, STK33, STK39, STOM, STRA8, STRAP, STX10, STX17, STX18, STX2, STXBP2, STXBP4, SULF1, SULF2, SULT1A1, SULT1E1, SUN1, SUZ12, SYMPK, SYNM, SYT10, SYT12, SYT2, SYT5, SYTL1, TAAR2, TAB2, TAC1, TACR1, TACR2, TACR3, TADA1, TADA2A, TAF1, TAF11L2, TAF1L, TAF4B, TAF5, TAF6, TAGLN2, TALDO1, TAOK1, TAS2R13, TAS2R4, TASL, TASOR, TBC1D20, TBC1D21, TBCD, TBK1, TBL1XR1, TBX2, TBX21, TBXT, TCF23, TCN2, TECPR1, TERT, TESK1, TEX15, TFAP2A, TFDP2, TFDP3, TFPI2, TFPT, TFRC, TGFB1, TGFB2, TGFBR1, TGFBR2, THBS1, THY1, TIAM2, TICAM1, TIGAR, TIMM50, TIMM8B, TIPARP, TIRAP, TK1, TLL2, TLN1, TLR2, TLR3, TLR9, TMED10, TMEM119, TMEM161A, TMEM201, TMEM38B, TMEM86B, TMF1, TNF, TNFAIP3, TNFRSF10B, TNFRSF18, TNFRSF1A, TNFRSF1B, TNFRSF25, TNFRSF9, TNFSF14, TNFSF4, TNKS, TNR, TNRC6C, TNS2, TOMM5, TOP2A, TP53, TPCN1, TPCN2, TPM3, TPMT, TPPP2, TRAF3IP2, TRAF6, TRAFD1, TRAM1, TRAPPC2, TRIAP1, TRIM3, TRIM44, TRIM6, TRIM64, TRIM71, TRIM9, TRIOBP, TRMT10B, TRPA1, TRPC5, TRPC6, TRPM2, TRRAP, TSC1, TSG101, TSPAN12, TSPAN6, TSPO, TSPO2, TSSK2, TSSK4, TTC21A, TTC39B, TTK, TTL, TTN, TTPA, TTYH1, TUBA1C, TUBA3C, TUBA3D, TUBA3E, TUBA4A, TUBA8, TUBB4B, TUBB8, TUBB8B, TULP3, TUT4, TWF2, TWIST1, TWIST2, TWNK, TYR, TYRO3, TYROBP, TYRP1, TYW1, TYW1B, UACA, UBA52, UBA6, UBASH3B, UBB, UBC, UBE2D1, UBE2D4, UBE2E2, UBE2N, UBE2Q1, UBIAD1, UBQLN1, UBXN1, UBXN8, UCHL3, UCHL5, UFM1, UGT1A8, UGT1A9, UGT2B17, UGT2B28, UIMC1, ULK3, UNC13B, UQCR10, UQCR11, USP14, USP17L2, USP18, USP33, USP36, USP46, USP47, UTP20, VASP, VAV1, VAX1, VCAN, VCPIP1, VEGFA, VEGFB, VEPH1, VIL1, VMA22, VPS13C, VPS18, VPS29, VPS33A, VPS35, VPS36, VPS37D, VPS45, VPS54, VSTM5, VTI1A, WAPL, WAS, WASF1, WASL, WBP2, WDR45, WDR62, WDR82, WFDC3, WIF1, WIPI2, WLS, WNK1, WNT1, WNT10B, WNT2B, WNT3A, WNT5A, WNT7A, WRAP73, WT1, XCL2, YIPF1, YTHDF2, YWHAE, YWHAQ, YY1, ZBTB16, ZBTB46, ZC3H11D, ZC3H12D, ZDHHC5, ZFAND2A, ZFAND2B, ZFP36L1, ZFPM1, ZNF268, ZNF638, ZNF639, ZNF804A, ZNFX1, ZP3, ZPBP2, ZW10, ZZZ3
